Paper: PMC3891537
Source: Rummagene, which extracts columns of genes from supplementary tables. Genes are given as human symbols even where the study used another organism, and not in the table's order.

Column: TSWJ2013-293296.nxml--Toll-like_receptor_9-related_signaling_MYD88-dependent_pathway
Genes (6): TNFSF10, CXCL8, NFASC, IRF7, TRAF6, IRAK2
